Gene lists read by software from the paper's tables and supplementary files (Rummagene). Names were converted to human gene symbols, whatever the organism studied; row order is not kept.

Genes (9): ATM, BRCA1, BRCA2, CHEK2, NBN, PALB2, PMS1, TP53, XPA
Column: APJCP-25-1891.nxml-Table_2-Pathogenic_variants

Genes (16): ATM, BRCA1, BRCA2, CDK12, CHEK2, FANCB, FANCI, HMMR, MC1R, MDM2, MLH1, MSH6, MTHFR, PALB2, TP53, XRCC1
Column: APJCP-25-1891.nxml-Table_2-Non-pathogenic_variants

Genes (8): ATM, BRCA1, BRCA2, BRWD1, LGR4, PTEN, RAD51D, RAD54L
Column: APJCP-25-1891.nxml-Table_3-Pathogenic_variants

Paper: PMC11382858
